Gene lists read by software from the paper's tables and supplementary files (Rummagene). Names were converted to human gene symbols, whatever the organism studied; row order is not kept.

Genes (77): TRIO MAX CASP8 CYLD FOXL2 XRCC6 SETD2 PNP SPINK1 MAGT1 SMC1A LYST MUC16 PDS5B CMYA5 RPS19 SUFU RNF213 GLI1 RAD21 WRAP53 GATA1 GRK2 SCRIB U2AF1 DIS3L2 AMER1 REL MYO3A CD200 CSF3R PIK3R1 DNMT3B PTPN11 FAT4 IRF8 TBL1XR1 ABCA7 CHRNA3 KLHL6 ZNF608 TNFRSF14 MKI67 BCL9 NAF1 RUNX1 BTK SLITRK6 UNC5C ASXL1 PRDM9 EP300 CD79B WEE1 DDX11 WT1 TET1 HDAC3 SBDS CDKN2B GATA2 KDM4C CTC1 BRCC3 LAMTOR2 RAP1A NSD1 STK32A NHEJ1 FANCC BAX ACD PARP1 ETS1 HUWE1 PRSS1 ACTB
Column: pone.0271624.s001.docx-0-Hereditary_platelet_disorder_related_genes
Caption: disorders [1, 2] and myeloid malignancy [13–15], for targeted sequencing by next-generation sequencing (NGS) (**S1 Table**)  Gene list for 647 gene panel.(DOCX)  Click here for additional data file

Genes (75): RELN SDHA DAP3 U2AF1L4 UNC5D FBXO11 TSC1 TET2 PTCH1 MPL DST SLX4 AK2 DKK2 MALT1 BCOR SMAD1 GNA11 ANKRD24 MMS19 POLG STK33 CDC73 FOXN1 TNFSF9 SF1 XRCC2 ITK NBN SRI IKZF2 RAD51 BCAS3 CSTF2T LEF1 NAT1 TBX1 RAD50 PIM1 CDKN3 IDH1 RPL19 SETBP1 RAPGEF1 BTLA DDX41 ZRSR2 BRD2 CD27 PDSS2 ANKRD26 ETV3 SUMO2 ASXL2 CHRNA5 PRF1 SMC3 CNOT1 NTRK1 CBL KLK3 FANCD2 ZNF676 ZAP70 GATA2 WIPF1 HDAC7 PARP2 EPHA2 KDM5C ABCB7 DDX23 RPS24 MDM2 NKX2-1
Column: pone.0271624.s001.docx-0-Hereditary_platelet_disorder_related_genes_1
Caption: disorders [1, 2] and myeloid malignancy [13–15], for targeted sequencing by next-generation sequencing (NGS) (**S1 Table**)  Gene list for 647 gene panel.(DOCX)  Click here for additional data file

Genes (75): FANCE STK36 CTCF SRP72 MAP2K1 SRRM2 IDH2 BCL10 DKC1 CD36 PASD1 U2AF2 SDHAF2 ORAI1 CBLB RPN1 ZNF708 KMT2A NF1 DAXX DYRK4 WNK3 KDM6A BUB1 GNA13 NUP214 GFI1 POLH COIL RAD51C BLM NOTCH1 ETV6 ASXL3 PHLPP1 AP3B1 FBXW7 HEATR1 IKZF3 ABCC1 TCF12 MPDZ PINX1 PTEN TNKS RET MUTYH CHRNB4 FOXO1 CDH1 RARA SF3B1 BRD4 CALR RAD51AP1 SF3A1 APC USB1 EPHA3 ITPKB RPS26 PRKAR1A ZBTB33 CEBPA SMC5 DDX3X LIG4 MED12 BCORL1 SMAD4 NAT2 TSC2 TGFBR2 SUPT5H AKAP13
Column: pone.0271624.s001.docx-0-Hereditary_platelet_disorder_related_genes_2
Caption: disorders [1, 2] and myeloid malignancy [13–15], for targeted sequencing by next-generation sequencing (NGS) (**S1 Table**)  Gene list for 647 gene panel.(DOCX)  Click here for additional data file

Genes (73): CD3D UBA3 EXT1 CNOT12 EBF1 DDX54 H1-4 BCR STK4 EPHA7 MPHOSPH6 DCAF4 BRD7 LMO2 SUZ12 CELSR2 PTPN11 RB1 PKD1L2 RPS27 ELANE NOTCH2 SMAD7 FGFR2 CTNNB1 KMT2B RAD51B BLOC1S6 PASK ZBTB7B CBL TCF4 SMG1 TSHR GNB1 VHL PHOX2B ARHGAP26 MXRA5 FANCF CDH23 ZRSR2 SGK1 OBSCN PRKCG SRSF2 POLR2A AKAP9 RUNX1 JAK2 MAP2K2 MEF2B KDM6B IL2RG NCF4 RFTN1 RPS14 FOXP3 CBLC BRCA1 BUB1B RPL11 WNK4 SDHB BCL11B TGM6 COL4A2 HAX1 CIAO1 NHP2 JAK1 ATM ABL1
Column: pone.0271624.s001.docx-0-Hereditary_platelet_disorder_related_genes_3
Caption: disorders [1, 2] and myeloid malignancy [13–15], for targeted sequencing by next-generation sequencing (NGS) (**S1 Table**)  Gene list for 647 gene panel.(DOCX)  Click here for additional data file

Genes (75): MYB RAD51D CDK12 KDR NOP10 IL7R NOTCH3 RFX7 TGM7 CD3E SRSF6 EPCAM OR6K3 FANCG SMARCA2 PRKD3 BRCA2 ERBB2 COL6A3 PLCG2 CACNA1E BICD1 TNKS2 RPL27 ZEB2 PIF1 EXT2 IKZF1 ABRAXAS1 AKT1 SMO MEF2C SYK JAK2 UBE2A FUBP1 BRINP3 BCL2 ATR ETV6 RPS6KA6 TTBK1 STN1 MPL SDHC RPS7 TERT WRN VPS13A MAP2K4 STAG2 FGFR3 RBBP4 KMT2C CTSS ARID1A DCLK1 MRE11 POSTN CBX5 NF2 DHX29 STIM1 HMBOX1 DDX41 DMD LRP1B SH2B3 ECT2L CIAO2B PBRM1 CEP164 TEN1 GPC3 PTPN14
Column: pone.0271624.s001.docx-0-Hereditary_platelet_disorder_related_genes_4
Caption: disorders [1, 2] and myeloid malignancy [13–15], for targeted sequencing by next-generation sequencing (NGS) (**S1 Table**)  Gene list for 647 gene panel.(DOCX)  Click here for additional data file

Genes (75): THRB MEN1 SMARCA4 DNMT3A ACKR1 PCLO AKTIP PALB2 G6PD GPC4 KRAS BRPF1 TOX3 CBX7 SYNE1 POU2F2 MSMB BIRC3 CALR XIAP CPNE3 IRAK1 RFXAP ARID1B RTEL1 SH2D1A TINF2 LRRK1 BCL2L1 CHD1 NF1 CUL9 PRKDC P2RY8 RAD54L STAT3 GARRE1 SRSF8 BRIP1 STRIP2 SNRNP200 DHX32 RUNX1 NFE2L2 ATRX DNAH9 ZFHX3 RPL35A TTC27 ERCC4 PIGA UGGT1 PLEKHG5 FH FANCI VPS13B EED PTPRC MYC MAP3K1 TEP1 DCLRE1B CDK4 JAK3 SDHD RBMX NPM1 ERCC2 THPO KMT2D FYB1 FAH CIAO3 CD40LG HNF1A
Column: pone.0271624.s001.docx-0-Hereditary_platelet_disorder_related_genes_5
Caption: disorders [1, 2] and myeloid malignancy [13–15], for targeted sequencing by next-generation sequencing (NGS) (**S1 Table**)  Gene list for 647 gene panel.(DOCX)  Click here for additional data file

Genes (74): SHOC2 CCDC80 PDGFC TERF1 PAX5 MET CHD2 XPA JMJD1C ERCC3 CD58 VPS45 SAMHD1 BCL2L11 BLNK CIC EEF1E1 TRA2B FANCL PIGT WAS ALK SMARCB1 MLH1 DHX58 ARID2 SOCS1 KIF20B SDS PALLD RIPK1 RECQL GAR1 TAF1 CARD11 CBL ZMYM3 PLRG1 NFKB2 GATA1 KRAS MAP3K14 RAF1 NPM1 FLCN PPP2R1A DNM2 ULK4 IRAK4 TET2 PRPF3 LSP1 RPL5 BTG1 STAT5B TTN TMEM127 TP53 NR3C1 B2M DCLRE1C ACVR2B ETV6 MST1R CDKN1B CREBBP MYCN STX11 CUX1 HNRNPK PTPRT GSTP1 RUNX1 TENT5C
Column: pone.0271624.s001.docx-0-Hereditary_platelet_disorder_related_genes_6
Caption: disorders [1, 2] and myeloid malignancy [13–15], for targeted sequencing by next-generation sequencing (NGS) (**S1 Table**)  Gene list for 647 gene panel.(DOCX)  Click here for additional data file

Genes (73): TRAF3 ACYP2 UNC13B PMS2 FANCA DICER1 DDB2 MSH2 CXCL12 PRDM1 BCL6 GNAQ TPP1 ERCC5 NFKBIA CDKN1C EGFR SAMD9 HOXB13 BTG2 ZNF208 SMARCD2 STAT6 PRPF40B GATA2 CEBPA SENP6 PML MAP4K1 DNMT1 CCND1 TP53 ALMS1 TERF2 PDGFRA WAC RAB27A RECQL4 BMPR1A TYK2 HCK SOS1 EZH2 STXBP2 BAP1 XPC RIT1 CD70 MYD88 SAP130 CIITA RAG1 CARD6 CHD8 FLG NRAS TENT4B RPS10 FANCM METTL3 KDM2B SLC37A4 KIT IRF1 CDC50A TAL1 L2HGDH ARID3A CRLF2 PIK3C3 LUC7L2 FAS MTA2
Column: pone.0271624.s001.docx-0-Hereditary_platelet_disorder_related_genes_7
Caption: disorders [1, 2] and myeloid malignancy [13–15], for targeted sequencing by next-generation sequencing (NGS) (**S1 Table**)  Gene list for 647 gene panel.(DOCX)  Click here for additional data file

Genes (70): CLPTM1L XPO1 TYW1 KDM3B RECQL5 CCND3 CD79A SETBP1 MAD1L1 BCL7A DNMT3A SCML2 HDAC2 PRPF8 MTOR PRDM16 UNC13D NRK SUDS3 EGR2 GNAS TNFAIP3 PMS1 CSF3R TRIM37 CHEK2 SLC7A7 FASLG CXCR4 ERCC6 ADA PARD3 CSF1R BARD1 MSH6 FANCB U2AF1 MYLK2 CASP10 ALPK2 LAMB4 G6PC3 BTG3 GATA3 HRAS CDKN2A PIK3CA FLT3 ZNF311 SAMD9L BRAF PDGFRB WAPL DIS3 DDX1 RPS17 KLF6 STK11 RAG2 POT1 MAPK1 PHF6 RAC2 ARID4B WAS TERF2IP IRF4 NFKBIE SPEN SMARCE1
Column: pone.0271624.s001.docx-0-Hereditary_platelet_disorder_related_genes_8
Caption: disorders [1, 2] and myeloid malignancy [13–15], for targeted sequencing by next-generation sequencing (NGS) (**S1 Table**)  Gene list for 647 gene panel.(DOCX)  Click here for additional data file

Paper: PMC9762605
